Source: Rummagene, which extracts columns of genes from supplementary tables. Genes are given as human symbols even where the study used another organism, and not in the table's order.

Genes (1131): DHX38 HS3ST3A1 POLR1E UHRF1 EMILIN2 RAD18 SCFD2 SSRP1 ZNF544 MTFP1 KNSTRN MARCHF3 GLRX3 CENPH SKA3 CNDP2 ADPRHL1 HMMR PRPS1 AK2 PSRC1 KRT34 NRDC EXO1 MPRIP MCM5 CDH2 NDC80 CORO1C SACK1H CENPV IRX3 ADAM12 CYP27B1 TPM1 STK10 PLEKHN1 DDX31 PLXNA2 CHTF18 ATP5PB DDX47 TOX2 NDUFAF5 CLUH PSPH EDN1 THSD1 CCDC81 XPO6 RNASEH2A UPP1 WIF1 EPB41L3 TRIM7 MCM2 PDXP CDKN3 CCT8 PEAR1 IFRD2 HSPA8 EGFLAM MRPL3 S100A10 RPL39L CCT3 NQO1 SRP68 FABP5 CANT1 LSG1 UBE2T PCLAF MAPKAPK5 DPF3 TRNP1 DNAJC9 PPP5C CORO1A SDHA ZNF536 DNTTIP2 KIF18B WNT9A STAMBPL1 DESI1 NRIP3 SLC25A5 ZMYND19 RTL3 MTFR2 IL31RA CDCA7 UAP1 TPX2 HROB CCNB1 SHB PDLIM1 LRRC42 LRRC59 GRWD1 FEN1 PKN3 TPM4 SLBP MPP4 DCLK2 EIF3I TIMM23 ADK IMP4 TPD52 RRS1 LPCAT1 RUVBL2 TTF1 C12orf75 RGS10 DNAH2 IRX1 MICALL1 SRSF2 MCM8 DDIAS EXOSC9 PAK1 KRT19 AIMP2 BCCIP HNRNPA1 BCAR3 PCNA TICRR EXOSC2 FDFT1 KRT7 LTV1 ULBP1 AEN GPSM2 ZNF93 NSG1 AFAP1L2 MRPL48 CCDC137 FUS PSMA2 MED24 TUBB2B HNRNPA3 YDJC TIPIN KIF11 RTCB KIF24 EIF4G1 XBP1 ARHGAP10 GPSM3 ESCO2 AXL FST MND1 RPS6KA1 DENND2A DNAJA3 ADRA1D MEOX1 CNRIP1 GTSE1 NT5C WSCD1 OIP5 MRPL15 SERBP1 RPUSD4 HNRNPAB H3C8 MSANTD3 PCK2 KCNG1 TLNRD1 RTTN SLC7A5 TMEM177 SRPRA CXCL8 ECHDC3 SEMA3F NECTIN4 LRRC8E NUP93 PPAN SPOCD1 HBEGF SEC14L2 EIF4EBP1 TEAD4 ARPC2 MFAP5 PUM3 SFPQ GADD45B HMOX2 CEP152 SIPA1L3 ALDH2 TIMELESS MYC ANXA5 POLA2 RAD51C KRT8 NCAPG CLSPN PTGER4 ROBO4 DTYMK POC1A TBC1D1 ZWINT IQGAP3 ITGB1BP1 SYNE2 SMURF1 KPNB1 AURKA C1QTNF2 NOL10 CLMB DBF4B KIF18A THOC7 IRX2 ACOT7 NYAP1 TNS1 TRIOBP RTEL1 ZPR1 WDR76 GALE H1-5 TFAP2C SPC24 ACOT9 SLC7A6OS IGF2BP2 STMN1 TUBB2A H1-0 XRCC3 MCM3 PLCXD1 PARK7 FGF1 RAI2 GDA PAM16 CSMD2 DDX39A CPNE2 FAF1 COL13A1 PSMC3IP GARS1 NFIB THBD ACTN1 VPS37C CLEC14A MRPL39 ILF3 SHMT1 LAMC3 SELENOS GINS2 MCM4 TGFBI EXOSC10 ENSA KISS1 SYBU BMP6 TSR1 EOLA2 SLC43A3 MPZ BMPER BUB1 VAT1L PTER GMFG CSRNP1 PMPCA ARC CDCA7L GLI1 SMS VRK1 TUBA1C GPRC5A TBX15 PTGS1 MATN2 NOP2 CASP3 SMN1 FAM162B VGF KIF23 FIRRM ELMO3 OGDH BTG3 H2AX NCAPD2 SDR42E1 PTGER1 CMC2 KCNMB4 NAV1 DNAJC2 FAXC SPTLC2 NCAPH2 ARG2 MBD2 NAA20 FAM20C SAPCD2 CNIH3 PUF60 STMN2 TTK PTBP1 HTRA3 SLC29A1 PDCD11 WDFY2 LYPD6 PPP1R14A BRIP1 CDK5RAP2 ISL1 YWHAE CCNE1 SLX9 HMGN2 UQCRFS1 JMJD6 SET RANBP1 AATF IL17RE MIOS TNIP2 CBS DHCR24 EIF2S2 ANKRD13A TNC PUDP COL7A1 CKS2 LIPG ARL3 HK1 SEMA4D FBXO5 PLK2 NPTX2 CDCA2 NEURL1B CCDC8 PLAUR RFC4 KPNA2 DEPDC1B CSE1L PDHA1 UCK2 METTL2B RELT ANAPC7 CDH3 PLGRKT EVA1A CMSS1 ITPRIP CTPS1 CENPO TRIP13 NLE1 RNF34 EPS8L1 SHMT2 PTPRF RAB20 SACK1G GINS1 ARHGEF2 SGPP2 RCC1 DUS3L PGP CDK1 ANXA2 DNMT1 NOP14 HNRNPD STC2 CHAC2 ICOSLG PSMA4 UPF3A GMNN SPRYD7 DSN1 AREG HNRNPC CYP2S1 INTS12 NEK2 WDR1 MICAL1 AURKB EZH2 SGO1 GALNT15 NUP88 DUS2 ADGRE5 RINL CORO2B PI4KB BUB1B DEPDC1 POLE2 KRT18 FJX1 IER3 SFMBT2 EXOSC8 FTSJ1 PPM1G PLAC9 PHF19 ABHD11 APCDD1L TK1 RARS1 TOE1 SNRPG PPIF CD163 PARP1 INPP1 SOX11 BIRC5 COL11A1 EVA1C SLC25A17 TEX10 CPAP E2F1 TACC3 TPI1 TNFAIP2 SLC35F2 EIF2B3 HSPD1 HJURP JPT2 SLC37A2 CDCA3 KIRREL3 VIPR1 TTLL4 WDR77 MUS81 ASL GNL2 DUSP15 MASTL LZTS1 CKS1B PWP2 METTL13 PDPN STMN3 DAPK2 NDOR1 INMT RRM1 PSCA HNRNPH3 POLE EPHA2 BOP1 WWC1 REPS1 GATAD2A NCAPG2 YARS1 SFN C2CD2 PTTG1 HASPIN MARCHF4 PLAU TMEM40 CHTOP IL12A NPW PKMYT1 ASNS UBE2V1 NME1 PRC1 ZNF560 BDH1 AARS1 YBX1 NUF2 CDC6 RACGAP1 DDX1 ADAMTSL1 MEI1 MYBL2 SLC35F3 TEDC2 SLC5A6 FASTKD4 JPH2 ARSI ERVK3-1 ORC1 CD163L1 HAUS1 CDCA8 SPDL1 PID1 AKAP8 DOT1L CENPF SMPD4 PDF CRIP1 COPS3 PFKFB4 EME1 E2F2 DCTPP1 PITPNB CCNB2 KIF20A UTP11 CDH4 KIF20B PRXL2A MELK CD274 RASIP1 ITPKA ENPP1 NDN APOBEC3B PTGIR RFX8 UCN2 SYNGR3 CDK2 STIP1 MAFF OXTR RFC3 GMPS NUP62 CCT4 ERRFI1 TUBA4A RFLNB SF3A3 CD9 RPL4 ODC1 CSF2 CACNA2D3 MCTS2 PLK1 MCM7 SPAG5 PPP1R13L ERCC6L EPHB1 JADE1 SCLT1 UQCRC1 PRR11 DOCK2 SNCAIP BRCA1 PALD1 PDSS1 IL11 DDX10 SHANK2 TKT DGCR8 TRIM55 FAM167A NOLC1 CENPA ADA2 PANK4 NUP35 TDP1 SFRP2 LANCL2 TWNK DONSON TYRO3 NUAK2 SIPA1 RCL1 TRABD2A GRB10 TARS1 NASP HMGB3 INCENP CPNE7 CHCHD2 MYCBP TPM3 HNRNPM ANAPC15 EIF2B5 ACAT1 FGFRL1 COXFA4L2 BYSL CAVIN1 NUCLEOLIN CDT1 TIMM8A JPT1 FOXC2 TOP3A BOK TCP1 NRGN ISM1 PTPRN ANKLE2 BLMH COLEC12 HOXD13 H2AZ1 CRIP2 NDUFV2 INPP5J PFAS ACAT2 TUBB6 CDCA5 STEAP1 NSDHL SRXN1 ITGA8 SLC7A4 NRXN2 PSD4 FARSB PPIL1 MCM10 UACA ATP2A3 FDPS SCARA3 ARHGAP11A-SCG5 CABLES1 HIRIP3 AARS2 POLR3K ESPL1 TRAIP TROAP PVR DTL SLC35E4 RRP7A MGLL CSPG4 CENPN GINS3 KRT17 POU2F2 SEC13 SSBP1 TUBB MTHFD1 ZNF185 CAP1 PSAT1 GDF6 ATAD3A TCF7 NDUFA12 LIPE POLR3C CCK KIF22 AHCY HMGB2 DLGAP5 TSPAN14 NETO2 CCBE1 NOPCHAP1 ULBP2 EZR UBE2S STXBP6 SLC24A3 DUSP5 RFC2 ZNF598 GALNT14 DDIT4L RAN VDAC2 SACK1D PREX1 SRSF7 MAD2L1 SKA1 NES SUV39H1 ANLN CPXM2 SNX15 XRCC6 EPGN TBCE GJC1 LY6K ACTB ING2 CDC25C KHDRBS3 CCT5 DLX2 SRF NUP85 RBM19 ALYREF CLIC1 AFAP1L1 TCF19 BUD31 PSMC1 TRIM16 TUBA1B EWSR1 LEO1 GADD45A IDH3A GDI2 THOP1 PLK4 EXT1 MT2A OSTF1 TIPE3 CSTF2 BCL2L12 GRK6 EIF3H PLEK2 GLIPR1 TRMU PCOLCE2 ASF1B NGLY1 HBA1 CARD9 RUVBL1 C3orf52 CCDC86 TTC4 SH2D5 INSC UTP14A SLC25A10 PNO1 ETV4 SLC2A6 NLRP1 TCOF1 KCNAB3 TACC2 SEPHS1 PYGB CHAF1B MYO19 PLEKHG3 RBM14 RTL10 CRABP2 HARS1 ORC6 NTNG1 PHGDH KIF4A ATP6V1D SLC1A5 NIFK TOP2A PSPC1 GCAT F3 PDLIM5 NOB1 PDCL3 KIF26A FH ADSL PGAM1 NOP16 GNL3 FBXL16 YWHAH EHD1 LMNB2 EIF4A1 NSD2 IL17RD SNCG ARHGAP22 TYMS AVEN S100A3 ANP32B GINS4 TOMM40 INA TUBB4B GALNT6 FANCI FKBP4 HES2 BCS1L HSPA2 PTGIS CARS1 PBK KIF15 TM4SF1 DKC1 CDC20 RRM2 BAIAP3 MRTO4 WDR62 PCDHGA3 CGREF1 CENPI EIF5B SPC25 WDR5 CFL1 ERFE SLCO4A1 AKIP1 CDKN2C ATG3 LIG1 MKI67 PGK1 ECI1 GPATCH4 AFG3L2 SAAL1 RPA3 MAPRE1 ZYG11A COQ3 PNP CUL1 NSMCE4A PA2G4 NCAPH KGD4 SFXN2 TYW3 WNK4 FANCD2 BLM RECQL4 YBX3 TUFT1 MTHFD1L DHX37 DDX27 SF3B3 U2AF1 APBA2 SH2D4A CCDC77 ADAMTS15 SLC1A4 DDX19B ACP3 CHAF1A ANOS1 IL13RA2 VOPP1 GTPBP4 CDC123 DPH2 EIF2B1 HSP90AB1 SERPINB2 RAD51 SCN5A LETM1 DNER EIF2S1 EIF3B PBDC1 AACS CEP55 CHST2 RADIL CSRP1 KLF2 PIMREG SHCBP1 EXO5 GMEB1 LMNB1 MRPS7 PDCD5 DCUN1D5 STOML2 GTF3C6 DDX54 MAGOHB FANCC PRMT5 CHCHD3 ATP1B1 AJAP1 NOP58 DCAF13 TCEAL4 NCAPD3 IGSF23 TMEM201 DAP3 MEAK7 PACSIN2 POP1 EEF1A2 NFATC2 CDC45 IMPA2 FKBP5 FAM216A FKBP3 DHX16 ABTB2 IL17RA EBNA1BP2 WDR74 LTK LYAR VDAC3 ENO1 FANCA MTHFD2 PSMD6 NEBL CEBPG NUSAP1 CACYBP A4GALT ANKRD1 DCBLD1 IER5 NAGS PCMT1 TAGLN2 TEDC1 CRACR2A CCNO SRR CTNNAL1 TADA2A CARD10 RGS20 GOT1 MCAM FHL2 INO80C ADORA2B IWS1 KARS1 IMMT PYCR1 COTL1 PSMD7 SF3B6 CCNA2 MRPS9 CCT7 PITRM1 ABLIM3 POLQ MARS1 FHOD3 ILF2 MMP3 ILK NOC2L SCARB1 SNRPA1 AK4 CCT6A EIF5A COL5A3 ECD POLD1 GPN1 GRPEL1 BMS1 CKAP2L ADRB2 TMEM97 PSME4 SMTN KCNJ15 RPA2 SPHK1 KIFC1 ITPRIPL1 DUSP10 DNAJC11 HAUS8 TENT5B ATP5F1B VASP C1QBP RGS4 EMP2 UMPS SLC7A1 PITPNC1 SPATS2L REN CENPU FZD8 CDC25A CENPW NOL7 UBE2C NLN TMEM106A BZW2 TFPI2 TOMM34 SHISA9 DHX30 CDCA4 CCT2 RAB32 SEMA7A FLNB CLPB RTN4R EIF4A3 ITGA5 LOXL2 TTC27 SMAGP FAM107B RAD54L PFKP IL4R ACTN4 GSPT1 MPP3 DLST GGCT UTP6 SDHB TMSB15A MCM6 POLR2D NOP56 LMNA CENPM ATF4 KIF2C DHFR CCNF CENPE METTL22 ACTG1 MAPK13 CXCL1 SNRPD1 PRSS3 FOXM1 ARPC1A PODXL FOXD1 YRDC GAL PIM1 CCDC18 RAD51AP1 PWP1 CPSF3 WDR4 AQP1
Column: aging-18-1-206371-s004.xlsx-YvsM_M-Supplementary_Table_S4B

Genes (122): PRAC1 AKR1C2 H2AC6 AGA DIRAS2 SLC44A2 CUL7 PDK2 ARHGEF25 SYPL2 SLITRK1 GNPDA1 TFAP2A C1orf198 SERPING1 MAP3K7CL SAT1 EFNB1 CRTAP PIK3IP1 WNT2B SEZ6L2 METTL25B MEGF6 HTR2B HSD17B2 CORIN SQSTM1 OLR1 TMEM176B LRATD1 FZD4 OSR2 GDPD5 TM6SF2 TXNIP HOXC12 NCSTN CYB561A3 CEBPD HEXA MXRA8 TSPYL2 PARP9 TSPAN3 HOXB13 UBE2L6 P2RX4 ANGPTL2 SLC22A17 SLC9A9 SMG5 AKR1C3 PTGDS MFAP4 MRC2 SULF1 FAM20A LGALS3BP LDOC1 LRP10 ARMC9 IL20RB EREG TMEM98 HOXC10 ANTXR1 DNASE2 SOX4 HSPB7 C1R DDOST MGARP VSIR MSC NIBAN1 LUM CRYAB IGFBP7 VNN1 JAM2 CFH SMO P4HA3 ALPL CCND2 TMEM130 ID1 RAMP1 IGFBP5 ID3 CREG1 FAM43A TMEM59 MGP SH3BGRL2 CARD16 PCDHGA6 C1S RCAN2 IGFBP3 SNRPN SLC6A8 PLBD1 GALNT5 GPR137B F2RL2 STING1 RBM43 GAS1 EFEMP1 PRSS12 HLA-E FKBP9 GJA5 SIX2 WNT2 TRO CYTL1 ICAM5 B4GAT1 KCNC4
Column: aging-18-1-206371-s005.xlsx-YvsM_M-Supplementary_Table_5_Common_DEGs_identified_by_both_workflows_padj_0_05

Genes (122): VSIR PDK2 FAM43A P4HA3 CYB561A3 C1R ARHGEF25 MAP3K7CL EFNB1 PNRC1 IGFBP3 TSPYL2 TMEM176B GAS1 FKBP9 IGFBP5 CEBPD B4GAT1 GPR137B OSR2 ANTXR1 UBE2L6 AKR1C3 DNASE2 SULF1 PRAC1 EFEMP1 IL20RB TMEM59 MGP SIX2 OLR1 HTR2B MEGF6 H2AC6 AGA WNT2 LRP10 PRSS12 TFAP2A SQSTM1 VNN1 SLC44A2 SYPL2 SLC22A17 GDPD5 SLC9A9 LRATD1 PARP9 CORIN HLA-E RCAN2 FZD4 TMEM98 ALPL RAMP1 HSPB7 MFAP4 CYTL1 HOXC10 ANGPTL2 C1S SCARB2 LGALS3BP TRO HOXC12 GALNT5 PCDHGA6 CRTAP SOX4 IGFBP7 AKR1C2 CARD16 CCND2 ICAM5 SMO GNPDA1 PTGDS DIRAS2 ID3 SERPING1 HEXA PIK3IP1 SNRPN MSC JAM2 CREG1 LDOC1 TM6SF2 GJA5 EREG C1orf198 DDOST TMEM130 WNT2B STING1 F2RL2 LUM RGCC CFH SH3BGRL2 MKX HOXB13 NCSTN MRC2 SLC6A8 SAT1 TXNIP CTF1 RBM43 CRYAB TMEM140 FAM20A KCNC4 PLBD1 ID1 P2RX4 SEZ6L2 HSD17B2 MGARP SLITRK1 ARMC9
Column: aging-18-1-206371-s005.xlsx-YvsM_M-Unnamed_2

Genes (83): DTYMK FEN1 CXCL8 HNRNPM SNRPA1 GTF3C6 ENO1 CCNB1 S100A3 CDC20 PLK1 STXBP6 FST ILK PTGS1 PTTG1 PKMYT1 APOBEC3B RANBP1 RNASEH2A COTL1 CRIP2 SFRP2 GINS2 LY6K CLIC1 TUBB2A UBE2S CCDC137 NPTX2 ANP32B CHCHD2 ITGA5 MCM7 BCL2L12 EIF4A1 NRGN BIRC5 FOXD1 TUBA1C NES PLAUR NOP16 PA2G4 BOP1 STIP1 XRCC6 LMNB2 ACOT7 MT2A NOC2L PBDC1 MCM5 HBA1 UBE2C ALYREF TUBB EIF5A CDKN3 DCTPP1 FABP5 CKS1B HMGB2 KRT18 NCAPH2 INMT CCT7 RRM2 TUBB2B ADRB2 TYMS PNP PIMREG EBNA1BP2 TOMM40 TFPI2 PLAU TGFBI SMS CENPM CRABP2 PLAC9 TK1
Column: aging-18-1-206371-s005.xlsx-YvsM_M-Supplementary_Table_S5B

Genes (382): SLC6A17 CNRIP1 POSTN APBB1IP SLC43A3 PARD6G ITGBL1 TSPAN15 ACKR3 SUGCT TFPI2 FABP4 FAM89A NDN SLC52A1 LNPEP DHRS7 HSPB8 TIGAR CALCOCO2 DTL DUSP10 ALG2 CCDC184 PTN C1orf115 TMEM35B TMBIM1 IFIT1 C1orf21 RNASE4 TMEM123 PLXDC2 PLBD1 GRPEL1 MX2 LAP3 RPP25 CD36 CDC6 OXER1 FADS1 MTSS2 CDH2 PARP9 IRX5 SHISA3 FOXQ1 WNT9A IRF7 ARHGAP22 LPL BMP4 B2M IMPA2 CRYZ HS6ST1 NALF1 PLAUR CHPT1 OAS3 MALL TNFRSF10C CPE ANXA1 SLCO3A1 SCD5 SOCS2 KCTD12 BTG2 TSPAN11 MLKL TMT1A CMPK2 HAUS1 PDE1A PHLDA1 IFIH1 OAS2 KCNF1 RPA2 CAVIN2 RFX8 DDX60 HAUS4 HAPLN1 SERPINB2 SLC47A1 CES2 PTGDR2 PSMC3IP EBF4 CALM2 BTG1 RAB38 GADD45A H4C9 RPSA DDX60L LRATD1 SPRY2 SOD3 LHFPL6 SNX5 STEAP1 PSMA3 OLFML2B TRIM22 HELZ2 UBE2C IFITM1 TMEM106C ELFN1 GPNMB PROCA1 TNFRSF11B AK4 IFIT5 SERPINE2 MYO19 CLU ATP10A HMGB2 PTGS1 FBXO16 COLEC12 CEP95 LAPTM5 CIART GGH ID3 CES3 NAAA PCGF5 KYNU PTPRU REC8 INSC TMEM128 NUSAP1 CXCL11 GRP ADRB2 MAT2A WDR87 CYB561 FANCL TRIM25 CCNB1 E2F7 DPT CPT1C COPS8 PSAT1 GREM2 OASL RSAD2 PDE1C SLITRK1 RIPOR3 TIPIN THBD ZNF442 RNF170 KIF2C FAIM2 C1QTNF2 KRT40 CIT CASP1 MC4R IGFBP7 IGFBP3 MMP16 RIGI KCNMA1 CLIC2 SLC7A11 IFITM10 SNCA HMMR CDK1 HAAO CDC20 COQ2 ADAM23 DTX4 TMEM176B SFRP2 LGALS3BP MLLT11 ALDH3A1 NCR3LG1 TFPI ASPN CTSH MRGPRF ELN LACTB2 LRATD2 CXCL8 SYT17 MTHFD2 MAMDC2 PTGER1 PROCR VWCE BATF2 CACNA1A NR1D1 LRR1 H4C8 TXNIP SECTM1 CYP2J2 SH2D4A MSC SLC41A1 GPR68 CPQ CCNB2 SYT11 BST2 TNFAIP2 MMP3 SKA2 PDE6B FGF2 SP110 HPSE SALL1 CDCA3 IFI6 ABI3BP TRIM5 CCL5 ALDH3A2 KPRP APLP1 FABP5 STC2 CDKN2C H4C14 PLPP3 GPC6 TUSC1 CKS1B UBE2T PAG1 TEX30 ZNF224 GPR37 FAM47E TRIM21 FAAP24 CHAC1 SAP30 RAB27B SFN FST PBK KCNE4 PARP12 HSPA2 ISM1 TRIP13 C1QL1 HP1BP3 KCNJ6 IFIT2 LGALS9 SRXN1 CMBL CREG1 GGTA1 TBC1D2 HERC5 CKB SEC11C STK32B LPCAT2 GPAT2 STAT1 ADAMTS19 POGLUT3 DUSP15 PCNA KLF10 MMP1 MX1 SLC25A28 FZD1 TM4SF1 PPM1K SP100 ENTPD1 MRPL32 TCEA3 SHFL RTN4RL1 CGREF1 ISG15 COLEC10 TMEM204 EPSTI1 ETV7 IFI27 HOXD4 ARHGAP24 RDH10 PLAU EPDR1 INHBA CPPED1 PRELP SGCE ECRG4 ORC6 IFI44 PAPPA PHYH PNP CD40 ICMT GNG11 BMP2 EMB OAS1 FZD8 EPHX2 MPP4 TLR3 TYMS COMP IFIT3 SCPEP1 GAL3ST4 PHF19 HSD3B7 RRM2 SULF2 RAB42 ZNFX1 CCN3 RGS20 STMN3 KRT7 SPAG5 APCDD1 UBE2L6 TSPAN13 OLFML1 HSPB7 GLOD4 CENPH TPX2 DHX58 EFHD1 ZWINT CDKN3 SNAP25 STOM HGF CHRM2 SETDB2 USP18 CRISPLD1 IL13RA2 DDX10 PDE2A HOXD1 FMOD MGAT5B PRC1 TOR1B C1S TMEM176A NETO1 RASGRF2 IL17D CEND1 NDC80
Column: aging-18-1-206371-s005.xlsx-MvsO_O-Supplementary_Table_S5C

Genes (381): FMOD PDE6B BST2 TBC1D2 KIF2C RIGI SLC6A17 TRIM22 C1orf21 UBE2T TM4SF1 TMBIM1 HSPB7 TFPI2 KPRP CEND1 CD36 MMP16 RAB38 ATP10A CXCL11 CES2 CDC20 CASP1 CDKN2C PTPRU SERPINE2 CEP95 MPP4 PSMA3 WNT9A RTN4RL1 POSTN GPNMB TRIM25 TRIP13 LRATD2 DDX60L HMMR PTGER1 CIART PHLDA1 CMBL ELFN1 MMP1 STMN3 KRT40 SP100 PARP12 HAUS4 TOR1B HAPLN1 PBK CMPK2 RAB27B KCNMA1 SCPEP1 ADAMTS19 RNF170 CYP2J2 MGAT5B SFRP2 SP110 TMEM176A DTX4 LAPTM5 BTG2 SNAP25 HSD3B7 APCDD1 GPC6 MC4R INSC MX1 CLIC2 PNP EPHX2 COPS8 OLFML1 BMP4 HGF STK32B RIPOR3 STOM HELZ2 GLOD4 PSAT1 GNG11 CHRM2 BMP2 DTL HAUS1 CKB FAM47E HAAO MRPL32 TRIM5 ZNF442 CCDC184 PLAU RPP25 FADS1 TIPIN TPX2 SHISA3 CCNB2 FZD8 COLEC10 ALDH3A2 H4C9 NUSAP1 PAG1 LPL CALCOCO2 STAT1 CIT LACTB2 CHAC1 MMP3 CCL5 SLC52A1 NAAA RASGRF2 APLP1 MLLT11 IFIT5 PARD6G NCR3LG1 MAT2A SUGCT PSMC3IP VWCE OXER1 SLC25A28 IFIT2 KCNF1 CGREF1 IFITM10 B2M SLCO3A1 SFN PRELP GPAT2 LAP3 CTSH FABP5 PROCR NALF1 IFITM1 INHBA SGCE IFIT3 ELN SOCS2 CYB561 DHRS7 SULF2 NETO1 PTN DUSP10 SLC47A1 KCNE4 ICMT COLEC12 RSAD2 RRM2 CACNA1A ACKR3 HOXD1 IGFBP3 HSPB8 PROCA1 GGTA1 IRF7 ABI3BP PDE1A TMT1A STC2 EPSTI1 SKA2 PARP9 WDR87 CNRIP1 DDX10 KCNJ6 H4C14 CXCL8 E2F7 RDH10 CPT1C ALDH3A1 CES3 TSPAN11 KCTD12 RGS20 FANCL MAMDC2 THBD TFPI IFIT1 CDK1 TMEM176B SYT17 EPDR1 IFI44 MSC DUSP15 GPR37 SOD3 LGALS9 ORC6 ARHGAP24 TCEA3 SLC7A11 HMGB2 TMEM35B OASL CENPH SPAG5 PTGDR2 ZNFX1 IGFBP7 GADD45A DDX60 PLXDC2 UBE2C FABP4 SPRY2 GREM2 FOXQ1 ALG2 SEC11C FBXO16 GPR68 H4C8 SETDB2 KLF10 CRISPLD1 APBB1IP GGH ADRB2 IL13RA2 SCD5 TYMS POGLUT3 LRATD1 ASPN TSPAN15 HP1BP3 MX2 KRT7 EMB GRPEL1 ARHGAP22 C1S ISM1 PLAUR PLPP3 ADAM23 SYT11 SAP30 CDCA3 FGF2 PAPPA LNPEP BATF2 PDE2A LHFPL6 SNX5 TNFAIP2 AK4 DPT ENTPD1 SRXN1 FST ISG15 ZNF224 SNCA SHFL NDC80 PLBD1 FAAP24 TNFRSF11B SECTM1 HERC5 RAB42 PHF19 LGALS3BP SALL1 HOXD4 NR1D1 UBE2L6 SLC41A1 OAS2 MYO19 CPPED1 FZD1 OAS1 PCGF5 EFHD1 CD40 PCNA LPCAT2 OLFML2B MTHFD2 CRYZ OAS3 CPQ CHPT1 RFX8 ID3 C1QL1 CREG1 USP18 TMEM106C PTGS1 ZWINT MTSS2 TRIM21 CCNB1 TXNIP ITGBL1 IRX5 PRC1 CPE IFI6 EBF4 CDC6 HSPA2 SLC43A3 REC8 RNASE4 COMP IL17D IFIH1 MRGPRF ETV7 COQ2 PHYH TUSC1 GAL3ST4 FAM89A RPA2 ANXA1 DHX58 CDKN3 TNFRSF10C PDE1C CALM2 FAIM2 CKS1B KYNU ECRG4 C1QTNF2 CDH2 TMEM204 SERPINB2 SH2D4A TMEM128 CAVIN2 STEAP1 TEX30 TIGAR TLR3 SLITRK1 BTG1 C1orf115 CLU IMPA2 PPM1K TMEM123 IFI27 GRP MALL NDN TSPAN13 MLKL HPSE CCN3 LRR1 HS6ST1
Column: aging-18-1-206371-s005.xlsx-MvsO_O-Unnamed_2

Genes (333): PRSS3 RDH5 TP53 VARS1 PDLIM4 SEC61A1 RPL4 ACTRT3 C6orf89 TMEM14B ACAA1 HMGA1 MRPL14 HOXD12 TMEM14C RWDD1 CSRP1 RPL18A EEF1A1 NDUFB4 RGS2 LAMA5 GALNT6 TMEM132A SIDT2 LYRM4 PCBP4 TNFRSF19 ECI2 EPHB4 FTH1 ACTG2 IL27RA NECAP2 TPBG RPL24 VASP DRAM1 RPS13 SFT2D1 TAGLN GPX4 PLOD1 RPL27A TAPBP CLEC3B LOXL4 DOK1 NES RPL35A RSRC1 CHPF2 SOCS1 MYO1C OAF PTRHD1 ACTG1 ALPL FUCA2 JAGN1 IGF2BP2 ANO10 LHPP MRPL18 CITED2 IL17RC FLOT1 PTX3 MARVELD1 DNPH1 RPL21 MTHFD1L CLDN11 DIRAS3 PEPD SLC39A7 QPCT ACTB RPS3A TUSC2 ACAD9 KLHDC3 ZYX CALR EEF1G SNRPC NT5DC2 FOXL2 RPS8 SOX4 NUDT3 JUP BAG6 SRF TSPAN5 BACC1 GALNT2 VPS51 CCDC167 RPL19 P3H4 QARS1 CAPZB MTCH1 FTL RPL32 FSCN1 RPS7 PPP1R18 CAMK1 CUL7 NDUFAF3 RAC2 JUND MAN1B1 TOMM7 LY6G5B TUBB COX7A2 HDDC2 TCP1 RHOA TCF21 KRT19 RPL22L1 HHIPL1 RPL22 CLIC1 ACKR4 UBXN6 TTYH3 DBN1 RPN1 FLOT2 ITM2C PSMD2 PTGDS RPS6 MEST NISCH PDE9A MRPS18A SDC4 MAGED4 TUBB2A EMILIN1 CUX1 RPS27 MEA1 PSMG4 NECTIN2 GNAI2 RAB32 ARF5 LMOD1 CCDC92 PTK7 SNX3 C1orf53 COLGALT1 TRAM2 GTF3C6 HOXD10 PLAT ILRUN IMPDH1 SLC20A1 ICAM1 ZBTB22 SUMF1 OAZ1 PSMB1 SH3BGRL2 SMIM29 RPS15A MOGS TMEM44 RPL37A RPS3 HSP90AB1 PXDN PDLIM7 RPL34 RGL2 EIF3F B4GALT7 CORIN MTMR14 SH3TC1 TSPAN9 NFKBIE SLC35B2 POLR1C GCAT ECE1 TXNDC5 CHCHD6 RGCC RFTN1 ZNF428 RPSA STING1 OAZ2 DYNLT1 KDELR1 GMDS CDA PRRC2A KRT17 ZFAND3 EMC3 ITGA5 TSPYL1 S100A6 USP4 ABRACL EIF4B PPARD RPS20 GAS6 HCLS1 TBX5 THOC7 RPL15 PDCD2 MFAP2 MCRIP1 RPS24 RPL18 CDKN1A CKAP4 TMEM115 YIPF3 RPL14 FAM234A SEMA7A ZNF318 RPL10A SGSH GATA2 RPL31 ISY1 TMEM158 CCDC28A SMPD2 SAT2 VPS52 MOSPD3 CNN2 SPCS1 EEF2 CPA4 ATF6B NELFE LASP1 QPCTL FBLIM1 FKBP8 MARCKSL1 GAL NEU1 EBI3 DUSP22 SQSTM1 PIGS NCLN CD248 SYNJ2 NHERF1 SEC13 MAGED4B PRAC1 SFRP1 ICAM2 RPS28 DEXI PPP1CA RPL37 FAM229B SERPINF1 RPS9 ZNF703 RPS18 SLC15A3 HOXD13 AGPAT1 LOXL3 RPS2 RPS14 UQCC2 RPL7 GTF2H5 MAP4 TFAP2A MYL9 SF3B5 GLRX BAK1 RPS12 BRK1 CCL7 TLE5 LAMA2 SEPTIN9 EEF1B2 TMSB4X BEND6 IL32 FYN RPL26 CTXN1 UQCRC1 MGAT4B RPL29 RAB7A RPL9 AKT1S1 EMC10 ANXA2 FUOM XG TTLL3 DTNBP1 RPS23 RPL5 SLC39A4 HDAC2 RPL17 RGN S100A16 MOXD1 TPM2 TEAD3
Column: aging-18-1-206371-s005.xlsx-MvsO_O-Supplementary_Table_S5D

Genes (1185): CMPK2 BAG4 YAP1 ZSCAN25 SP100 CALD1 OASL SLC47A1 SLC7A8 CHUK CCDC71L PDE2A CDC14B MMP16 RBM43 CC2D2A CROT TFPI PLEKHF1 RRN3 FAABTP OLR1 FZD1 CLXN TAFA5 TSEN15 CSRNP2 BKGD ERBIN CAV2 ADAMTS10 INHA APOBEC3G DPY19L4 TBC1D2 SNX5 SLC27A1 JRKL SLC7A11 SCRN1 LTBP1 PACC1 RIPOR3 SERINC3 FOXQ1 CCDC74B SOCS2 TMEM59 COG3 LAPTM4B PEAK1 TRIQK AKR1E2 SELENOP ARRDC3 EMX2 SERPINB2 ZNF888 USP53 ALDH3A1 MRPS30 TSPYL5 EBAG9 CDH6 S100PBP MGARP ARRDC4 VDR RNF111 TMEM220 PWWP2A NDRG4 C1orf198 LHFPL6 FBXO8 CCDC184 TCTN3 WDR36 RCBTB1 SYT11 BTG2 FBXO3 GGH IFIT1 OAS3 APPBP2 MTDH NIPAL3 VRK2 N4BP2L2 MMP10 CPT1C IMPACT MGAT5B RNF13 SNX2 RIT1 TCEA1 TM9SF2 ENC1 ISCA1 CLIP1 ELN SLC38A2 CTSS ADAR SULF1 TSNAX PRSS12 PAXBP1 NCKAP5 CYP1B1 RNASEH1 SYT1 SSBP2 EMB PDE1C DDX10 TMBIM6 RND3 MR1 ZFP36L1 SS18 SLC9A9 MSANTD4 ZNF486 TCEA3 ASAH1 FLRT2 PSIP1 SRXN1 BET1 PPM1A C1R LBH CES2 MTSS2 CXCL11 UBE2D1 UBE2L6 IRF2BP2 SHISA3 ZNF337 ZNF841 KLF4 CYB5D2 PPM1D CCDC90B OLFM2 MSX2 TXNIP GPBP1 DDX60 COMP IFRD1 SLC25A30 LY75 KRCC1 RFK FADS1 CYB561 MRGPRF TMCO1 SMC5 MSC CSF1 TRIM35 AMY2B KCNC4 WNT2 IFITM1 SEL1L SCARB2 TBK1 PARD6G ABCC4 SERPINE2 PIGH SNAI2 PHYH H2AC25 SLFN5 BMP4 PDZRN3 LRRN4CL SDC2 CCN3 EPHX2 IL17D SLC22A15 RTN3 UBE2H CEP95 TMEM245 TMEM209 EGR2 BAG5 THBD SMARCA5 BBS4 OLFML1 CD58 CIART BIRC2 FOXF1 PPP4R3A SCRN3 MX2 DDIT4 LRP12 HSD17B12 LIMCH1 SP110 TSPAN13 TMBIM4 CHRM2 PIGV CREG1 CRYAB DCAF16 IRX5 SLC22A17 APBB1IP MMP1 B2M THNSL2 COLEC10 ADAMTS19 KLHDC9 SIAE RNF114 ANKRD42 ELMOD2 CDKN1B SOCS5 GNA13 ENPP2 MSL1 CDH2 SCOC METTL14 COLEC12 DTX3L ATP2B1 ZNF264 ITGA11 ZCCHC4 OXER1 SLC52A1 GPNMB SLC6A16 CIMAP3 TMEM106B HSPH1 THBS3 IRF2BPL CAV1 PAWR STK32B TSPAN11 SMAD5 UNC5B GRIA1 EFCAB14 IFI27 SGMS2 CDK13 LRCH2 CAVIN2 AASDHPPT BDNF HERC6 KCNJ6 CEP295 TGIF1 GCLM TMEM51 FBXO32 MPP4 KLF10 VNN1 SMARCAD1 PBX1 NIPAL2 COQ10B EPB41L1 H4C9 WWP1 RRAGC GSR TRAPPC8 PLXDC2 TLE4 CERS6 CLIC2 ZNF562 SLC25A37 ABI3BP RAB28 SMC2 JAM2 SLC8A1 PGAP4 KCTD9 HP1BP3 SLC23A2 ZNF397 IFIH1 ZNF532 ELK3 PCDH18 MYCBP2 MEGF6 EMC7 OSBPL1A IL20RB PNMA8A DUSP15 BBS1 EBF4 RUFY3 LYSMD2 LGALS9 TMX4 CHAC1 GNG2 EEIG1 DDB2 BTG1 DNAI3 MGAT3 EEPD1 CBR4 PDP1 ARHGAP5 DSTYK CCDC102B BTBD10 SGK3 SPRY1 HSD3B7 ZFAND5 NMI ITM2B TMCO4 ID2 PMP22 CLCA2 ATP6V0E1 PLIN2 ISOC1 ZNF329 SGCB TMTC1 SNRK EIF2AK2 CSDC2 ENTPD1 CD46 COL15A1 PGM5 RMDN2 WSB1 GALNT16 CYTH3 ZNF503 ZNF550 NALF1 KCNS2 ALG2 PLSCR1 COL8A2 GCNT4 CEPT1 ZNF229 INSC C1QTNF2 NR1D2 DPT GGT5 DHX58 TRIM34 PCGF5 NETO1 AMACR SLC29A3 MACROH2A2 TMEM35A HOXD1 SLC39A6 STON1 B3GALNT2 ATXN7L2 ATP6V0E2 NIBAN1 LAPTM5 ATP10D OSGIN2 SLC66A3 GAA SGCE STC2 MDK DNAJB9 TCTN1 INHBB RSAD2 TOR1B RFX5 TRIM45 KCNS3 AOPEP NUDT21 ADAM23 MOCOS SCUBE2 ZMPSTE24 GIMAP2 ZNF521 MBIP SLC35E3 PIP4P2 MFGE8 PARP14 APLP1 GOLM1 RTN4RL1 PAN2 GLS TMEM9B DNAJC12 MKLN1 IFITM3 MTERF3 MLLT11 HAAO GPD2 SMO VCPKMT PHLDA1 RTP4 ETV7 AMIGO2 PRXL2C TSPAN15 MLKL RXRA FAM20A LPCAT3 RNF19A VSTM4 GMPR CCDC30 ZNF331 CFAP300 SLCO3A1 HSD17B2 PJVK TRPM7 LRFN5 ISG15 POT1 CLMP ABHD4 TM7SF3 SLC46A3 SPART SARAF ATL1 TRIB2 TRIM4 IGF1R BST2 NCR3LG1 FBXO33 STK38L THAP6 NOL4L TMEM35B MANBA CLK1 TUT7 ZNF91 GRP APOL3 CMAS SIX1 TMEM107 NSD3 GALNT18 RNF112 CPSF2 SPRY2 ERAP2 DEPP1 DGLUCY PCDH9 PRKAB2 ANXA3 CPXM1 GBP2 UBQLN1 KRR1 FAM47E SMAD7 IGFBP7 HSPB8 TMEM64 EXTL2 ACTR3B THAP5 ACE SLC16A4 PAPPA KCNMA1 SLC27A3 EPC2 VWCE ID3 PLPP3 ACBD5 MEX3B HELZ2 SLC71A2 F2RL2 LRRC8D SOWAHC CPNE8 SGIP1 GPR180 RECQL POLI TMEM176B GALNS OAS1 USP18 IGFBP5 CYTL1 H2BC21 SLC39A8 TMEM130 LRIF1 LPAR6 GAS1 MAMDC2 ADAMTS7 IFI30 PBX3 C1S B3GALNT1 WHRN FBLN7 LGALS3BP FKBP7 CHST11 THBS1 ZMAT3 RFX8 FRMD6 ZC2HC1A AUH YPEL5 RAB1A ERAP1 EPS8 HECTD4 REEP3 VPS41 SLC6A17 WEE1 KLF11 GPC6 LRRC40 ZNF426 TRAM1L1 PABIR1 SLFN11 NAAA OSGEPL1 GPAT2 SHROOM3 NOVA1 C2orf69 WNT9A TRIM52 PIP4P1 ANK1 IFI44 PPM1K LAP3 CRY2 MEF2A ATP8B2 POSTN HAPLN1 PAIP1 DEPTOR LMO4 GPR137B GOLM2 H2BC4 C8orf48 KCTD12 SLITRK1 SLC25A46 TOR1AIP1 CFAP68 ELF1 UCHL1 AMZ2 MMD SYPL1 ETAA1 CHST15 FABP4 NAP1L3 PNPT1 FERMT1 NFAT5 GNAI1 PARP9 TRIM22 NUDCD1 FAM167B ATAD1 SEMA3C RHBDD1 DACT3 C1RL NDFIP1 TRUB1 TFPI2 LDAF1 FGF2 PLTP SLC35F5 ADO TRA2A NAPG ARL4C CCND2 ARHGAP24 TNFSF18 HSPA4L TDRKH CTSC EDIL3 KCNE4 TVP23B ACKR3 PURA SFXN3 MX1 MPHOSPH6 PPFIA4 CPPED1 DEPDC7 SLC11A1 DTX4 RAB31 HGF SOAT1 CGREF1 LIPC SYPL2 TPCN1 GPR68 ANK2 TMEM176A EFHD1 SCPEP1 SECTM1 STAT2 AGGF1 IFITM10 LMO7 CD40 EFEMP1 RRM2B TMEM178A OLFML2B SLC41A1 OAS2 TCP11L1 CALHM2 ZNF514 FAIM2 TRAM1 PMEPA1 CEBPD TMED5 PLD6 PTEN STC1 GUSB MLPH ODR4 CPQ ID1 ZNF415 RNF19B CNIH1 ZNF442 TOB1 TSPAN10 METTL8 P4HA3 MEIS1 TWF1 APCDD1 CXCL16 ATP10A BMP2 UVSSA SDHD FBXW7 KYNU RAD17 SMYD4 ZC3HAV1 AP3M1 IL1R1 PDGFRA CCDC149 TDRD7 CDS2 BROX ITGB3BP ECM1 GAL3ST4 GLT8D2 ZNFX1 HAUS3 TMEM140 OSBPL3 GPX8 GFPT1 MAT2A ISCU DDX60L ANXA1 SULF2 CFAP251 TMEM50A NPTX1 TMEM167B ZBTB1 ADAM10 LMAN1 SP3 WDR87 C11orf71 CCL5 SLC38A11 MKX APLP2 RAB18 ANXA4 MAP6 MTURN DIRAS2 TCTN2 RAMP1 RIGI RAB29 SUSD6 PTN SNCA TNFRSF10C FEZ1 SLC25A28 PLAAT4 RAB7B CGRRF1 BAIAP2L1 CANX TRANK1 TRIM56 CDKN1C RAB27B EVC IFT81 SAMD8 SMAD4 ZMYM5 VMP1 PAG1 NCKAP1 WDR41 IRS2 RBMS1 C1orf115 IFI6 PCMTD1 TMEM116 MAP4K5 ROR2 RAD21 OSR2 MRPL49 ZNF160 MARF1 NFIL3 SLC40A1 CTBS HSD17B11 CETN3 CD36 OCIAD1 RNF170 SPTLC1 GNG11 TLK1 ZFP36L2 CTSH IRF7 GPR37 PON2 RDH10 PDE6B CES3 PROCR FAM241B SAMD9L ZBTB25 ANKRD10 CCDC82 PLEKHB2 SSPN SAP30L ARL2BP ATL3 MANEAL ARMC1 MIS12 PPIL3 PDE4B MINPP1 GASK1B KRT40 TRO EFNA5 PARP12 SHFL SAMHD1 PTGFR HPSE AKR1C2 FAM43A PAMR1 HSPB7 MAN1C1 F8 PARP10 MGST1 AIDA CDO1 SYTL2 FAM174A RAP1B HOXA11 WHAMM MICU1 KANSL2 MPV17L C1orf54 ASPN COPS8 TSC22D1 ARMH4 C3orf80 TUSC1 ITIH5 COQ10A SLF2 BNIP2 E2F7 TRIM21 SOCS3 FANCL KLF9 SLC35A3 TMEM33 SRD5A3 CCPG1 SLC71A1 WASHC2C EPSTI1 PCYOX1 ELFN1 CPT1A CASP1 PTGER1 KLHL21 MTMR6 PRTFDC1 KCNAB2 UNC93B1 SEMA5A NBPF12 MED29 MRNIP H4C14 ACVR2A HOXD4 HEXIM1 FAM89A KLF5 ABITRAM EPDR1 TNS1 LPCAT2 APH1B IFI16 FBXO27 GNPDA2 GPR153 TM6SF2 OTUD1 ABHD15 PLBD1 ARPIN LRRC37B SLC27A6 TRIM5 RETSAT PLAAT3 SNAP25 SALL1 QNG1 BORCS7 H4C8 GALNT5 SUGCT HEXB ISM1 MOB1A RAB14 KLHL12 SERPING1 COL14A1 VAMP4 ZNF862 RAB2B H2BC18 NUCB2 SRSF11 HSPB2 FUCA1 C1QL1 UFM1 CACNA1A HOXA9 NBN LGMN CYP51A1 TMEM123 ITGBL1 TENT4B AZIN2 PCM1 CERS2 LRATD2 ADSS1 RBBP4 MINDY3 ATOH8 TPP1 PRICKLE1 TIA1 TLR3 H2AC6 DENND10 ARL4D GDF6 FAXDC2 SLC30A1 SLC35E2B CASP6 STX16 ACAA2 TM4SF1 FZD8 PALMD MIA3 BST1 TMEM204 PARP8 SLC44A2 GOLPH3L HOXA13 GGTA1 CTSO CEND1 RHOT1 TENT2 GBP3 EPHX1 SELENOF GANC DTNA STAT1 DCN DLAT TERF1 YWHAQ MGP NR1D1 BATF3 SPOCK1 CKB AKR1C1 PLPP1 MMP3 CCDC9B UMAD1 CYP2U1 PRELP PDPN ANKRA2 SEC11C TENT5A BLOC1S2 SSH1 ZEB2 SNRPN SANBR LNPEP MGST2 CREBL2 TMEM135 TRIM14 ITFG1 IGFBP3 POGLUT3 NUFIP2 TRIM25 LPL SVIL AK3 ALDH3A2 CRYZ IFIT3 HNMT CERT1 TMEM62 PIERCE2 APOL6 SLC1A1 ERCC5 SERTAD2 ARL6IP1 ZNF404 STOM LDB1 FMOD AHR THRA CCDC74A IFIT2 BMPR2 HDAC9 TXNDC15 RIOK3 RSRP1 SOD3 RNASE4 CBX4 KAZALD1 FICD SAMD9 ALG8 BPNT2 AADAT CPZ GNS BIRC3 CPE TBCK STAMBPL1 NFATC3 ZDHHC13 PLPP7 IFIT5 PCDH7 LACTB2 GEM TWSG1 RBM18 AKTIP ADGRA2 CEP112 KDSR TMEM128 ZNF655 TNFRSF11B PKD2 PANK2 SCD5 DYNC2LI1 IFFO1 ICMT SDCBP OXR1 FAS NHLRC3 RASGRF2 CIT SLC25A4 PIK3R1 TSPAN3 B4GAT1 RASA1 TMED10 GABBR2 HS6ST1 PDE1A LURAP1L PIK3R3 CHPT1 INHBA TEK RNF103 NFE2L2 CAMLG YTHDF3 GREM2 SEPTIN7 RAB11FIP2 SUCO UTY SETDB2 TMEM70 HERC5 SYT17 PALM CYBRD1 SNX18 ATOSA PRCP KPRP PEX12 CALCOCO2 INAFM2 PDCD4 UBLCP1 VSTM2L N4BP1 PIGK JKAMP FBXO6 PIK3IP1 TMBIM1 TMEM68 CMBL BATF2 SEC61A2 CCDC180 RAB38 ARSL TRPA1 LRIG3 SMIM14 ZNF181 TRAF5 EPHX4 TNFAIP2 CIBAR1 SLC67A1 REC8 LRATD1 SLC46A1 TIGAR RASSF2 LYNX1 HS1BP3 PNMA8B MAP4K3 IL13RA2 IVNS1ABP PRR15 CYP2J2 MCFD2 NUP42 NLRP1
Column: aging-18-1-206371-s005.xlsx-YvsO_O-Supplementary_Table_S5E

Paper: PMC13632856 (part 3 of 4)
